Paper: PMC3593120
Gene lists read by software from the paper's tables and supplementary files (Rummagene). Names were converted to human gene symbols, whatever the organism studied; row order is not kept.

Column: v1.xml-Table_2-Gene_Symbol
Genes (15): ADAMTS15, ARL11, BMPR1B, CLDN11, CLEC18A, GALNT5, IL20RB, MSMO1, PPBP, SMARCA4, SPINK4, STK31, STOML3, TPTE2, TYMP
